Paper: PMC8597198 (part 2 of 2)
Gene lists read by software from the paper's tables and supplementary files (Rummagene). Names were converted to human gene symbols, whatever the organism studied; row order is not kept.

Column: NIHMS1635539-supplement-1635539_Sup_tab_12.xlsx-Filter_ncyto_3_avdiff_0_025-Unnamed_15
Genes (818): KLHL35, LENG9, ECRG4, PHACTR1, NRP1, ADAT3, PLEKHG3, GSX2, ARHGAP8, CD69, L3MBTL4, CASKIN1, SOX18, CBFA2T3, A3GALT2, KCNC1, TNK2, ITGA9, TRPM4, UBAC1, GALNT9, HPCAL4, LMNTD2, FEZF2, DCTD, CLDN23, INPP5A, SEC31B, ABHD5, GMPR, GALNT11, ACTL6B, ERI3, UQCRC2, LATS1, GCNT2, WDR18, TPGS1, HOXC13, ABLIM1, MROH5, CHAC1, CMYA5, PFKP, ZNF732, RIPK4, PRUNE2, SPTLC3, WHRN, MTA2, TOP3B, CDK20, ADIRF, DLK1, KCNS1, UCK1, MLC1, FGF18, ALS2CL, MCF2L, DLGAP2, ECI1, CELF6, CHMP6, RHCG, TAC4, EVL, SRC, LTBP3, REEP3, DGKQ, MYL10, PKDREJ, NBEA, SOWAHA, CRAMP1, SALL1, UTP6, CD151, RNF26, MGST1, HCN2, JAKMIP1, SELENOV, UNCX, C8orf82, WNT2B, TARS2, HSPB6, CIMIP6, FOXC1, CCL1, GABRG3, MTCL1, IFITM10, BRD9, PTPN3, FBLN2, FOXD2, CABCOCO1, CCDC85C, NLGN2, EBF4, DNASE2, KBTBD13, HEPN1, CD180, HSPA2, MEDAG, SOX17, CACUL1, KCNG4, CYLD, RPS6KL1, PDXDC1, EIF3D, ZAR1, AUTS2, MICALL2, ZFYVE21, MYH9, ZNF606, PNPLA2, REXO1, TRAPPC10, GAS2L2, ZNF565, PSMB11, ASIC2, TSPAN10, GPR20, ADRA2C, TSPAN4, CPT1C, TBX15, SHANK2, MTSS2, CCDC177, CCDC89, NUDT16L1, DAO, SLC15A3, CALB1, MATCAP2, SKA1, LSM14A, NRARP, ANGPTL6, CACNG2, CORO6, ATP1A3, KCNA7, TSPAN17, MYT1, CCDC167, KLF14, KIAA0513, ALKAL2, CCDC17, LIAT1, CATSPERQ, PYCR2, TUBA3D, CCDC97, ZNF578, STC2, GRIN2C, CLDN7, TUSC1, DUSP2, PROB1, GAL3ST1, ERVV-2, PFN3, TEX46, MAML3, FOXG1, SDHAF1, ZNF808, NKX2-3, JPH4, RPTN, SLFN11, MOV10L1, SCN10A, TIMM44, SAMD11, COL27A1, DLL3, SEMA6C, BARHL2, SOWAHC, GBX2, FAM43A, FKBP6, ZNF341, BRF1, HAND2, OSR2, ASCL5, MARCKS, NWD1, WNK2, DLEU7, CCDC180, LTO1, MTMR1, PRDM16, TNS2, ZMIZ1, FOXL1, LRRC75A, UMODL1, GAK, IGF2BP1, PDE4C, DIO3, OPN1LW, FIGNL2, MEGF6, KBTBD11, BTBD2, SRCIN1, NDUFS6, B3GNT8, NAV3, GABRB3, C3orf70, C2CD2, CASZ1, UNC80, CAMK2N2, JCAD, ATP9B, ROPN1B, ROBO3, EDN2, GRM2, NXPH1, SLC38A11, KCNQ2, SERPINB6, LGALSL, SLC5A1, ELOVL2, TRIM14, ANKRD63, LRP5, PRPH, CFD, NFKBIA, XYLT1, APLN, TFAP2E, SVIL, SPAG6, NSD1, TSTD2, OXT, EVA1B, ELAVL3, IRX4, TIMP2, SECTM1, DHX40, ZIK1, ZIC5, CPA6, TDRD10, ACSF3, GPRIN1, POMC, TUBA3E, EPS8L1, PTGS1, ERICH1, CD163L1, MYH14, SYT7, ZFAND3, SCML4, VWF, MYPOP, PNPLA6, HPDL, CACNA1B, C16orf78, IRS2, MTMR7, ADAMTS1, DPYS, ZBTB7C, MYO1G, SEZ6L, IMPA2, ACKR3, XXYLT1, NRIP3, OTX2, HMG20B, TMEM185B, MMP17, CD28, FAM53A, FAAP20, SLC47A2, SBNO2, GFI1B, RMI2, ZSCAN18, NR4A2, LMTK1, NFIX, DIP2C, KLHL29, IRX2, HOOK2, KCNC2, CARD8, CFAP45, MAP3K8, RHPN1, PDCD1, CTDSPL2, LRRFIP1, SLC25A2, EPHB3, RHOB, PTPRN2, SYT5, CELF4, CPLANE2, ISOC2, CDK17, GPRC5C, PSMG4, ZNF746, TMEM115, KRT72, ALOX15, RBMXL2, PLAC8, NCOA5, ZBTB46, GBX1, SFMBT2, OSGIN1, TCAP, HNRNPH1, AQP12A, FAM174B, RAMP1, ETV3, EFCC1, GP6, SIX3, RBM28, TRIM45, ALX3, SCAP, ENO2, ACTB, CHRNE, HLA-DQB1, AJUBA, ZNF354B, SLC25A42, ATP8A2, GATA4, OTUB1, DGKG, PPM1N, B3GNT9, WASF2, SKOR2, TCEA2, IFNL4, TMEM174, CDC50B, DDO, ASB2, PVALEF, MN1, KRTCAP3, MRM1, PIWIL2, LPIN1, TCEAL7, FSTL3, PER3, GATA6, AMN, SCART1, ZNF718, SIM1, SHH, ASPRV1, ARHGAP22, TRIM15, TRAM1L1, PDLIM4, B3GNT6, PCDHGC5, PSMD14, D2HGDH, RPS16, UCN, AVPR1B, APEH, TMEM161B, GPR135, BCR, BCL3, ANKRD30B, ABR, INPP5F, MDGA2, PRXL2B, CDRT15L2, FBXO34, ARL6IP4, ABAT, SYNGR3, GLDC, PHPT1, C14orf180, ACAP3, SLC6A12, LY6H, ZNF385D, RUSF1, RRAGA, TMEM242, RGS9BP, SERPINH1, KDM4B, PCDH8, RALGDS, SLC19A1, KCNT1, COQ7, HMX1, CXXC5, CCZ1B, POU3F1, SPEG, BTBD17, MYCL, GRN, PNPLA1, IFNGR1, GGA2, CYTH1, LRATD2, KCNAB2, JAM3, IGFBPL1, NRXN2, LRRC4, SCT, AMER2, PLAT, SP1, MKRN1, BAG6, KDR, DUSP29, VWA1, SMARCD2, ADRA2A, LZTS3, GALNTL6, ZNF787, ZBTB10, BMP4, INF2, IFT80, ADISSP, CSNK1E, UPF1, CPXM1, FBXL16, ETV5, BNC1, KLF13, ZNF251, PRR15, IRX1, PANK4, SRPK3, SLC5A11, MACF1, MAP1LC3A, TMEM259, ZNF786, CELSR3, THAP4, ATG16L2, ELF3, DRD4, AZU1, BICDL1, LHX3, ASAP2, DPYSL4, GPR83, ZNF281, LRRC14B, MAP4K1, CKB, TMEM131, A1BG, GREM1, MLNR, CYP1B1, SATB2, DMRTA2, FOXP1, LRRC24, C12orf56, CEP192, WFS1, LRFN1, OTOP2, CUZD1, ID4, CLIC3, HLA-G, TNXB, REC8, CERKL, ECE1, DDR1, NFIA, CD164, NKX6-1, ZSCAN1, FOXP4, SLC6A3, RGS20, BCL6B, UNC93B1, SSC5D, RAX, VIPR2, GGACT, GNA14, FHL2, ALDH3B2, FGFR3, SALL4, CCDC9B, HOXB3, FBLN7, PNCK, ADCK2, NKX6-2, KNDC1, ISG20, ONECUT2, RUNX3, OAT, SLC27A3, RASSF10, LRRC26, ABLIM2, ARHGAP33, ICAM5, GPR50, ARMC10, SIRT4, SLC7A5, LIMS1, TSPYL5, RFPL2, HOXA5, UNKL, LAMA5, NUB1, NEURL4, FITM1, PPP1R13L, CACNA1G, ARHGEF16, FZD7, NRG1, ZIC1, NHLRC1, MUTYH, ZNF266, PRDM14, CCNI2, ANTKMT, HOXA4, LHX5, ERAL1, GSE1, RPS6KA2, ZNF552, PDGFB, TLE4, CATSPER1, MEX3A, MGA, OBSL1, MEAK7, SPACA7, LARGE1, CPZ, ADGRL1, ZC3H18, SOX1, ADORA2B, CFAP46, DUSP22, TBR1, GPR158, GJA1, CLEC12A, PTGER1, TRIM43B, TTC34, LRP8, PAX5, LTA4H, AGRN, PRKG2, PTPRO, SEPTIN8, ZNF879, SCARF2, ELAVL2, ZYG11A, CELSR1, SUMO3, ZNF429, TOR4A, PTPRE, TNR, SLC26A1, FBXO41, LTB4R, ACP7, SIN3B, MEX3D, GRWD1, KCNAB3, EFHB, RMI1, CTU1, NIPA2, GPR108, B4GALNT4, YDJC, IL17REL, PROC, ZBTB48, AVPR1A, CDH23, CPLX2, KCNC4, CLDN9, CYP26B1, DBH, PANX2, RXRA, PCDHGA12, COBL, KAZALD1, COL23A1, ERRFI1, TRIM27, ZNF274, MED28, LCP2, PLCL2, SQOR, TEAD1, GRM6, LMBR1L, ZNF568, CENPX, FOXD4, FZD9, PITPNC1, FTCD, PRDM8, NAT2, XKR6, ZFHX3, KHDC1, DYNC2I1, JPH3, BCOR, TPCN1, DDX11, MAST1, LRAT, SEL1L3, MAST4, ARHGEF2, SH3TC1, FAM181B, CPAMD8, SPACDR, PRSS41, MZB1, CDCP2, LIG1, PIP5K1C, PHOX2B, DLX5, EPS8L2, BAIAP2L2, SEZ6, PTPRS, SLC68A1, HS3ST3A1, WNT7B, CDADC1, TWIST2, DRAM1, DUSP4, C17orf107, TPTE2, PTP4A3, HEYL, RARG, TTYH3, SLC22A12, TMEM121, FBRSL1, PRMT2, ZNF32, PRDM7, BAIAP3, VENTX, ADRA1D, SEC61B, MAP2K3, PLEKHG5, ARHGAP23, NCOR2, DOC2B, THSD7A, ADAMTSL5, GRAMD2A, CCDC6, KCNG3, RTN1, VSIG10L, PTPN2, ASCL2, IRX6, DEPDC7, ZNF154, FAM161A, DOCK9, NEURL1, DLG1, UNC5D, VHL, ALDH1A2, ADRB1, INS-IGF2, NEFH, SLC8A2, MARCHF11, RD3, ADAP1, C10orf53, MGAT4A, THBS2, IBTK, CCKBR, NEXMIF, PRKCQ, ZNF232, TPSAB1, AMER3, USP35, NEURL1B, LDLRAD4, PRAF2, CRIP2, FEZF1, TNS3, PLEKHH3, MPIG6B, MMP23B, PTGR3, MRPL4, LAG3, PFKFB3, TPH1, RAI1, ANO8, GPM6A, OLFM4, ZNF541, AJM1, MAD1L1, PITRM1, CBX4, GABRA5, TENT5B, STK32C, ZNF75A, PIWIL1, TSSK6, TTC21B, HIC1, MYRF, VAX1, PCDHGA11, GPR62, KCNG2, PALM

Column: NIHMS1635539-supplement-1635539_Sup_tab_12.xlsx-Filter_ncyto_3_avdiff_0_025-Unnamed_16
Genes (820): NRXN2, PAX5, PDXDC1, ATP9B, UCN, INPP5A, CSNK1E, TPGS1, FOXP1, ATG16L2, EPS8L1, DLX5, UMODL1, RNF26, C12orf56, MEGF6, TSPYL5, ZMIZ1, HMX1, SUMO3, CCDC97, APLN, C14orf180, JCAD, DLEU7, SCT, ARHGAP8, LRRFIP1, SIM1, VENTX, GRWD1, ANGPTL6, MGST1, NR4A2, SLC5A1, NUDT16L1, ETV5, NFKBIA, CELF4, PLAC8, PRPH, ISG20, ELOVL2, TRAM1L1, BARHL2, GBX1, HMG20B, OTUB1, PTPN3, KCNT1, ZNF552, GALNT11, PCDHGA11, FEZF1, CYP26B1, STK32C, SYT7, LTA4H, TARS2, ISOC2, GP6, ZBTB48, LRRC14B, CENPX, IMPA2, CACNG2, B3GNT9, FOXG1, RHOB, VHL, FOXD4, LCP2, MTMR1, RPS16, CERKL, SPEG, ADAT3, SOX17, MTCL3, TMEM161B, TPTE2, DRD4, CLDN7, GAK, ASB2, AMER3, DCTD, LHX3, CLEC12A, RBM28, CPT1C, PCDHGA12, CYTH1, NEFH, RTN1, LATS1, ASCL5, MRPL4, PNPLA1, IFT80, SIRT4, MUTYH, EIF3D, SERPINH1, GMPR, ICAM5, WFS1, TNXB, LRFN1, DMRTA2, THSD7A, INF2, MAP2K3, MED28, BTBD2, ZNF266, PLEKHH3, AGRN, XKR6, NKX6-1, ERICH1, CACUL1, WASF2, GJA1, SHANK2, UNCX, POMC, PIP5K1C, PHOX2B, CPXM1, MEAK7, PIWIL2, MEDAG, SQOR, PTGER1, ZNF568, CCDC167, SPACA7, MYPOP, DGKQ, KDR, CTDSPL2, L3MBTL4, AMER2, KCNC1, PTGR3, LSM14A, CPLX2, RUSF1, HSPB6, PSMD14, RARG, KCNAB3, RPS6KA2, OAT, LRRC75A, PTPN2, TMEM242, DUSP29, SKA1, PTGS1, TEX46, ERI3, MCF2L, B3GNT8, LTO1, PROC, UQCRC2, TUBA3E, TTYH3, FBLN7, SPTLC3, CCZ1B, HEPN1, TCEA2, MACF1, CCDC177, MTA2, ELAVL3, OTOP2, ZNF32, FGFR3, SRCIN1, MMP17, LTB4R, SLC8A2, PLEKHG5, RD3, ID4, SLC38A11, SLC15A3, SOX18, ROPN1B, GPR20, DLK1, ZNF274, ECRG4, ALDH3B2, THBS2, MTCL1, LMBR1L, ABAT, MLC1, CELSR3, ADRA1D, DUSP2, SLC47A2, TPSAB1, CHAC1, GRM2, BTBD17, NUB1, ANO8, CATSPERQ, SFMBT2, DDO, KCNAB2, PANK4, CFAP45, TSPAN17, CCDC9B, SP1, TTC21B, CMYA5, GCNT2, AZU1, IRS2, NSD1, SVIL, LAMA5, ACP7, MAP4K1, ELF3, SRC, TRAPPC10, CELSR1, BRD9, GGA2, ZIK1, B3GNT6, MZB1, LIAT1, GATA4, FAM161A, TNK2, NRG1, GPR50, CCL1, STC2, D2HGDH, ZNF578, CDADC1, WNT7B, ZFHX3, SAMD11, TLE4, FBLN2, ARHGAP23, ZBTB46, UBAC1, ASAP2, BAIAP2L2, MMP23B, PALM, SCART1, SSC5D, ALDH1A2, SEC31B, ZIC5, ALOX15, DDR1, CACNA1G, TRIM27, MN1, KLHL35, BMP4, GRAMD2A, CCDC6, NDUFS6, EFHB, IRX1, KCNQ2, INS-IGF2, ZNF746, C8orf82, IL17REL, CDRT15L2, TNS2, GBX2, KDM4B, FHL2, ONECUT2, FOXP4, HSPA2, HEYL, PTPRS, AJUBA, PDGFB, ACAP3, FZD7, NRIP3, DLGAP2, CPZ, KCNC2, C10orf53, PLEKHG3, ERVV-2, SATB2, MYRF, EDN2, PTPRO, ZNF718, DPYSL4, LRRC4, TSPAN4, FAM53A, COL23A1, POU3F1, WNK2, KRT72, UPF1, NWD1, TRIM14, CD151, ADRA2C, SKOR2, THAP4, COQ7, ZNF606, SLC22A12, XYLT1, EPS8L2, CDH23, TRPM4, AMN, B4GALNT4, LMTK1, PCDH8, ASPRV1, WHRN, KCNC4, MDGA2, CFD, CCDC17, EPHB3, ITGA9, SMARCD2, VIPR2, IRX4, IGF2BP1, LPIN1, OTX2, TMEM259, WNT2B, DUSP22, ALX3, COBL, FOXC1, DHX40, CD69, PHPT1, BRF1, LRRC26, ZSCAN1, ADGRL1, FGF18, KLF13, VAX1, CARD8, PLAT, CYLD, USP35, RGS20, PTPRN2, KCNG2, TNR, RHCG, ACKR3, PRDM14, PPP1R13L, CFAP46, HOXA5, NEURL1, NKX6-2, CASKIN1, RPS6KL1, KNDC1, GPR62, ABHD5, SIN3B, MEX3D, TMEM131, ZNF879, PHACTR1, CATSPER1, JPH4, DPYS, GNA14, KIAA0513, PRAF2, MYH9, PRMT2, A3GALT2, RPTN, SLC25A42, MAST1, ALS2CL, HIC1, RUNX3, KAZALD1, NAV3, JPH3, RFPL2, PNCK, CALB1, SHH, COL27A1, HOXC13, CLIC3, UNC5D, SEC61B, ZNF75A, ERRFI1, SEL1L3, ZSCAN18, LAG3, NFIX, GPRC5C, FBXL16, RAMP1, SLFN11, MTSS2, UTP6, ADAMTSL5, CBFA2T3, ZNF786, SEMA6C, LDLRAD4, LTBP3, PPM1N, CLDN9, RIPK4, GALNTL6, BAG6, HS3ST3A1, IFNGR1, LHX5, INPP5F, CIMIP6, ACTL6B, CYP1B1, CPAMD8, CRAMP1, KCNA7, DEPDC7, CUZD1, CLDN23, TPH1, TUSC1, AUTS2, ERAL1, TSPAN10, GSX2, CCKBR, NEXMIF, PIWIL1, TPCN1, ADAMTS1, NHLRC1, SERPINB6, ANTKMT, ACSF3, C17orf107, GPRIN1, MPIG6B, ZBTB10, PNPLA6, CCNI2, CD28, SLC6A3, SEZ6L, CXXC5, SLC27A3, NAT2, MOV10L1, HOOK2, SBNO2, GGACT, ARHGAP22, NRP1, CRIP2, APEH, CKB, GALNT9, PFN3, MGAT4A, PNPLA2, PRXL2B, YDJC, CHMP6, EBF4, ADRB1, RXRA, IFNL4, VSIG10L, KCNS1, LZTS3, HOXB3, LRP8, GAL3ST1, BCL6B, ZNF429, IRX6, MAML3, KBTBD13, FOXD2, TFAP2E, KHDC1, C2CD2, DOC2B, NLGN2, WDR18, FIGNL2, DLG1, HLA-DQB1, MAST4, PITRM1, SLC25A2, GRIN2C, MYCL, RRAGA, KLHL29, BCR, OSR2, ECE1, DRAM1, GPR108, PDE4C, CTU1, TIMM44, SLC68A1, MTMR7, FTCD, ARHGAP33, GPR83, ZNF354B, NFIA, ZIC1, ZNF808, KLF14, ZNF385D, GRN, MROH5, TBX15, TMEM174, HAND2, SYT5, ENO2, PRKG2, ZFAND3, LARGE1, KCNG3, NEURL1B, FZD9, AQP12A, MGA, VWF, DYNC2I1, TRIM15, MYH14, ADIRF, ZNF732, DNASE2, DBH, TCAP, MLNR, ZNF232, TOP3B, ASIC2, FKBP6, NEURL4, ECI1, FAM181B, UCK1, CPA6, LIMS1, PALM2AKAP2, RALGDS, TEAD1, ZBTB7C, SPACDR, KCNG4, PFKFB3, FAAP20, GPR158, ADRA2A, PRDM16, CELF6, TTC34, TMEM115, IRX2, TSTD2, PCDHGC5, MAP3K8, NBEA, ARHGEF16, GREM1, TCEAL7, TMEM8B, ATP1A3, ATP8A2, XXYLT1, FEZF2, CHRNE, JAM3, NCOR2, SCN10A, CDK20, HLA-G, GAS2L2, TWIST2, CASZ1, RGS9BP, TMEM185B, PITPNC1, PROB1, GPR135, SRPK3, GPM6A, RAI1, HCN2, SOWAHC, KRTCAP3, MATCAP2, PVALEF, VWA1, PTPRE, NCOA5, CD164, PRR15, AJM1, LRRC24, LMNTD2, REC8, SCARF2, IFITM10, DUSP4, CPLANE2, PLCL2, MEX3A, BCL3, FOXL1, GLDC, ALKAL2, ZAR1, FITM1, IBTK, LIG1, SDHAF1, KBTBD11, EFCC1, GABRA5, ROBO3, LGALSL, PTP4A3, ANKRD63, ZNF541, PSMG4, GRM6, ZC3H18, NIPA2, TSSK6, SELENOV, SALL1, MYL10, ARMC10, ARL6IP4, DLL3, RASSF10, SOWAHA, CCDC180, MYO1G, RHPN1, CAMK2N2, SLC7A5, PSMB11, ADORA2B, RBMXL2, HOXA4, PRDM8, RMI1, FBXO34, DIP2C, MRM1, FBRSL1, PRKCQ, SLC19A1, FAM174B, CABCOCO1, OXT, MAP1LC3A, ZNF281, ASCL2, NPBWR1, FSTL3, OSGIN1, DOCK9, LRP5, SLC6A12, RAX, TENT5B, CBX4, CD163L1, JAKMIP1, BAIAP3, BNC1, SH3TC1, CDK17, EVL, UNKL, LRATD2, SECTM1, TUBA3D, ADCK2, SLC5A11, ZNF251, DAO, PFKP, CEP192, RMI2, PER3, LRAT, SOX1, ARHGEF2, REXO1, GABRG3, SPAG6, DDX11, UNC93B1, LENG9, SALL4, DIO3, TDRD10, FBXO41, PRSS41, TBR1, PDLIM4, PRUNE2, C16orf78, MKRN1, ACTB, CD180, BCOR, SCML4, TNS3, AVPR1B, ZFYVE21, FAM43A, OPN1LW, NKX2-3, C3orf70, ADISSP, NRARP, PRDM7, TMEM121, OBSL1, TOR4A, ADAP1, ABLIM1, CCDC89, ABLIM2, REEP3, PANX2, DGKG, CDC50B, TIMP2, MICALL2, MYT1, OLFM4, SEZ6, LY6H, ZNF787, ZNF154, ETV3, ZNF341, IGFBPL1, TAC4, TRIM45, UNC80, MARCKS, HNRNPH1, CACNA1B, ELAVL2, ANKRD30B, PDCD1, SYNGR3, GATA6, ZYG11A, SLC26A1, CCDC85C, HPCAL4, SCAP, ZNF565, NXPH1, A1BG, HPDL, TRIM43B, CDCP2, GSE1, PYCR2, CORO6, GABRB3, ABR, PKDREJ, SIX3, BICDL1, GFI1B, AVPR1A, MAD1L1, EVA1B

Column: NIHMS1635539-supplement-1635539_Sup_tab_4.xlsx-S4A_values-Unnamed_7; NIHMS1635539-supplement-1635539_Sup_tab_4.xlsx-S4B_limma_results-Unnamed_9
Caption: Supplementary Table 3 and 53 significantly different proteins (FDR < 0.05; Extended Data 3C; **Supplementary Table 4**)  SomaScan proteomics array data for all donors: (A) scaled data, (B) differential comparison statistics. For differential analysis, functions lmFit and eBayes from the Limma package were used (two-sided). P-values were adjusted for multiple testing using the Benjamini-Hochberg method
Genes (1219): CCL17, ICAM5, LSAMP, ADIPOQ, IL17B, INSR, CNTFR, ADAMTS5, BTC, IL2RG, COLEC11, SSRP1, CD63, AIMP1, EGFR, SECTM1, SST, TNFRSF1A, NAGK, GDF15, FGF16, IFNL1, CD27, HDGFL2, C2, ULBP3, IL13RA1, IGFBP5, AURKB, CXCL16, PLA2G2A, SPTAN1, PSMA2, PRSS22, YWHAE, CCL19, PYY, PPBP, PRSS27, EPHA1, KRAS, CST7, IL37, BIRC5, GRP, AMH, LTBR, MYBPC1, KLK5, MEPE, GNS, DSC2, AREG, C7, LRPAP1, LMAN2, DAPK2, NAAA, LUM, FLT3LG, CD244, NCR2, PTK6, IL7, IGF2R, CALR, IL6, GHRL, IFNG, RPS6KA3, VEGFA, SLITRK5, MBL2, ANG, TIMP2, C1R, NRP1, MAPK11, KLK12, KREMEN2, BTK, CD93, CCL3, CA1, POMC, PSMA6, CST5, ANXA2, SCARF2, NANOG, FAP, FASLG, S100A12, HNRNPK, POSTN, CEBPB, AK1, STK17B, KLKB1, SIGLEC6, EPB41, RETN, ENTPD3, REG4, ERBB3, HP, FER, PDGFC, FGF4, JAG2, MAPKAPK2, FCGR1A, IFNB1, IDS, PRKCI, GDF5, FRZB, GDF2, ICOSLG, AGR2, EFNB2, PGM1, CD4, BCL2A1, EFNB3, SERPINA7, KIT, H2AZ1, ATP5PO, NAMPT, PRDX5, HPGD, DCTN2, TPM4, CASP2, CMPK1, PRKCA, CLEC7A, TNFRSF4, PPID, HRG, CNTF, CSNK2A1, FGFR4, ADAM9, IL1B, F7, PCSK7, IGFBP6, MAPK13, HIF1A, ROBO2, KLK3, AKR1A1, GOT1, CHIT1, IL7R, CFC1, KIR3DL2, PIGR, IL11, PDXK, PIANP, HAVCR2, CCL18, MMP10, TNFRSF13C, BSG, FGF9, KLK4, EHMT2, CFI, CLIC1, NOTCH1, FETUB, ANGPT4, DNAJC19, PROK1, TXNDC12, GDF11, F10, TFF2, FLRT3, PIK3CG, ISLR2, FTCD, TP53, IL17F, HSPB1, NXPH1, CXCL11, CHST2, TLR2, PSPN, CCL3L1, BCAM, UFC1, TNFRSF10A, SLPI, F5, CXCL10, MATK, XRCC6, NPPB, PTPN11, GPT, GP1BA, CTSB, FLRT1, EPOR, PTH, ACY1, H2AC25, FCGR2A, LGMN, CPNE1, BMX, IFNGR2, TNFRSF6B, VTA1, ERP29, IL1R2, TLR4, CCL20, SOD2, CXCL12, FCN2, CCL21, CD177, GH1, IL2RA, ADAMTS13, IL10RB, PRTN3, SMPDL3A, EEF1B2, SERPINA6, HSPD1, ENTPD1, RNASEH1, DBNL, CA10, ARPP19, SLITRK1, LPO, PDE11A, NTF4, ITIH4, VEGFC, MUC1, APP, PLG, ULBP1, MYC, JAG1, LYZ, TACSTD2, FAM3D, DKK3, ESAM, RET, FCGR2B, PDCD1LG2, SORCS2, LEPR, WIF1, LIFR, MAPKAPK3, NAPA, LYN, RASA1, WFIKKN2, BMPR2, IL1A, CA2, KLRK1, OLFM4, BOC, APCS, STX1A, IGF1, TNF, CTSG, COL8A1, SPINT1, MMP12, CFL1, PPIF, SERPINE2, DNAJB1, XCL1, GFRA1, LCMT1, STAB2, CD36, CST3, DHH, CTSZ, CDC42BPB, CHEK1, THBS4, THBS1, GCKR, CCL25, LTA4H, XPNPEP1, KAT6A, LGALS7, LYPD3, IL1RAP, CD83, CNTN4, HINT1, PEBP1, KLK7, TYMS, BMP7, EPO, TFF1, UNC5C, H1-2, TNFSF4, PTGS2, IL10RA, ATP5F1B, NID2, GSN, CDON, METAP1, INHBA, JAM3, FSTL1, TEC, TGFBR3, B2M, RAC1, IL17RD, ABL1, SPHK2, RXFP1, MAP2K2, EDA, SMOC1, WFIKKN1, FLT4, TNFRSF11B, CST4, PLA2G2E, C3, PROC, FGF18, CRP, LYVE1, SERPINA3, SLAMF7, TK1, UBE2I, SUMO3, MED1, SFTPD, RPSA, FAS, PAK3, FGF5, PES1, PRKCD, MAPK14, YWHAB, CSK, IL36A, CCL23, FGF23, EPS15L1, IFNAR1, FGFR1, OPCML, L1CAM, TNFRSF18, TNFRSF19, BST1, PLCG1, HMOX2, CCL24, CCL22, CDKN1B, FGF10, IL3, PGK1, CLEC11A, CXCL9, CTSV, PRKCQ, ICAM2, IL17RC, GAS1, CAMK1D, SIRT2, DDC, PI3, FCAR, FUT5, SAA1, MCL1, CD200R1, PTPN2, APOD, CLU, S100A6, CX3CL1, PDGFRA, ASGR1, KLK13, LRP8, CKM, RAC3, KLK8, IFNL2, HAAO, CKAP2, CAPG, CSRP3, PDE5A, RSPO4, LRIG3, PCSK9, IL10, SNRPF, MRC1, IL17A, RAN, SRC, CTSD, TNFRSF12A, AZU1, UCHL1, NOTCH3, HSPA8, IMPDH1, FABP3, GRN, CD38, NACA, CSF3, TIE1, CTF1, IL5, AKR7A2, BDNF, NID1, ERAP1, SBDS, NR1D1, RPS7, NPPA, NTRK3, IFNA2, MAPKAPK5, IL36R, IL17RB, IL34, CCN4, PLK1, BCL2L1, TBK1, GSTA3, AGT, MMP13, RBM39, PDGFA, UBB, PECAM1, IGF1R, CCL7, LTF, KEAP1, CCL13, EIF5A, PRSS2, EDA2R, LDLR, KLK14, ADAMTS15, CAMK2D, CDC37, KLK11, TAGLN2, IFNA10, CD226, CXCL8, CNTN5, SGTA, DDX19B, GDF9, PDGFB, IGFBP1, S100A9, CHST15, FGF17, MSN, C1QBP, FGG, ROR1, SERPINE1, EPHB6, CLEC1B, SEZ6L2, CD86, FOLH1, ALCAM, KNG1, STK16, KIR2DL4, HIBADH, CNDP1, BMP6, TIMP3, SIGLEC14, BIRC3, DSCAM, CTSF, FGFR3, PRKCG, F11, PSMA1, EIF4G2, PSME3, SYNCRIP, HMGB1, ANXA5, MATN2, IL12RB1, IMPDH2, ADSL, CYCS, IL1RAPL2, SPHK1, ADCYAP1, HMGCR, LILRB2, BCL2L2, PTEN, PGF, TGM3, H3C1, RPS3, STAT3, SERPIND1, CBX5, TNFSF8, IRF1, SEMA6A, JAML, TNNI2, ENTPD5, PIM1, EIF5, PLA2G10, TBP, TNFRSF1B, SERPINA10, S100A4, RB1, IGFBP2, FST, NTRK2, UBE2G2, CHKB, CNDP2, IL22, ANGPT1, CCL5, KYNU, MMEL1, MFGE8, PDE3A, FAM3B, CCN6, TNNI3, PON1, GFRA3, ZAP70, TNNT2, GP6, PTPN6, NMT1, CADM3, ANK2, RNF43, OAS1, ALB, YWHAQ, DYNLRB1, IFNA7, MIF, PPP3R1, UFM1, HAMP, WNT7A, CKB, THPO, NRCAM, HSP90AB1, LGALS8, SFN, ANGPTL4, PRL, MIA, RBP4, SERPINA4, CHI3L1, SLC25A18, MET, IL24, CA3, KDR, TPSB2, LAYN, MMP2, RPS27A, IL17RA, MDM2, CHST6, TNFSF11, SOD3, MMP7, TNFAIP6, ASAH2, SET, MB, MSLN, BMP10, IL17D, CAMK2A, LMNB1, LTA, LRRK2, GNLY, SNX4, APOB, MSR1, TGFB2, NTN1, SIRPA, NEGR1, CSF3R, IL22RA2, GDI2, BRF1, NCK1, KPNB1, HBEGF, TNFSF12, GRK2, FCN1, SPARC, TNFSF13B, CDH1, HMGN1, NRXN1, TG, IL15RA, ICOS, CD55, GRB2, CTSS, GZMA, HEMK2, PLA2G1B, ETHE1, RPS3A, TPT1, C6, OSM, CNTN2, NME2, IL12RB2, SNCA, DCTPP1, ESD, MMP8, FCRL3, LY86, CD48, PGLYRP1, CRIPTO, TGFB3, ALDOA, CST1, PAFAH1B2, IL25, HSD17B10, FSTL3, BMPR1A, PKM, CYP3A4, LGALS4, SLAMF6, CAST, CRISP3, RSPO2, ACVRL1, HAT1, HGF, CAMK2B, KLRF1, IL27RA, TPSG1, TNFRSF10B, AMIGO2, PGD, HJV, ZNRF3, CCL14, AFM, CDH12, ANXA6, INS, LGALS2, ARSB, GRAP2, EFEMP1, IL2, ACAN, IL18R1, ADM, F9, CD22, CPB2, MMP1, TNFRSF14, GDNF, JAK2, CA7, P4HB, CTLA4, IL13, NR3C1, IL4R, USP25, BCL6, STC1, FGF6, OMD, BPI, OCIAD1, YWHAZ, DYNLL1, TNFSF18, ADAMTS4, CD80, CFB, VIP, WNK3, FGFR2, POR, IDE, CCL27, TNFSF15, GAPDH, CCNB1, SFRP1, PTN, CADM1, STUB1, COTL1, SPOCK2, OLR1, LGALS3BP, CA4, SEMA3A, EPHA2, MAP2K1, PDE7A, ARSA, HNRNPAB, CDH5, DUSP3, CST6, FGF7, VCAM1, PLAT, APOA1, PLA2G7, PLAUR, KPNA2, FGF19, CD70, MICB, NSFL1C, TNFRSF17, NLGN4X, CFD, CHGA, PDE1A, CD47, CD163, AKT2, CDH2, SOD1, ISG15, RAD51, PPIB, SIGLEC1, LRRTM3, ADAMTS1, AGRP, KRT18, PDE4D, CD274, PRLR, EPHB2, PLXNC1, NME1, BAD, HGFAC, MMP3, PRKCB, CCL28, GPC6, NTRK1, PF4, CFP, TYK2, CD209, SPINT2, KIR3DS1, SERPINF1, CXCL5, GPC2, PDXP, IL4, PPIA, BIRC7, BID, CCL26, HIPK3, SERPINA5, SELE, KIF23, TNFSF9, HSD17B1, MFRP, HS6ST1, ELANE, PDE2A, PRKACA, PAPPA, LAG3, FLT3, LDHB, MAP2K3, IGFBP7, CMA1, CRYZL1, PA2G4, BMP1, ING1, SERPING1, CRELD1, PARK7, AMN, AGER, UBE2L3, PPA1, LRP1, IL19, APOL1, TF, CRLF2, ERBB4, PTPN1, ARTN, SERPINA1, DIABLO, PTHLH, SOST, TMPRSS15, VAV1, HHLA2, ENO1, HCK, CCL8, CDH6, SHBG, PSME1, TPO, GHR, UBE2N, ROBO3, FLRT2, CA9, VWF, CCL2, PDGFRB, CRK, MDH1, LCK, HNRNPA2B1, PROS1, CFH, REG1A, SELL, APOM, PIAS4, LRRTM1, CCL4L1, STIP1, CA13, CD207, BMPER, UBC, RARRES2, DKK1, AIF1, PAK6, TEK, NBL1, KIRREL3, MMP17, CTSE, BCL2, SPON1, CCDC80, TPM2, LCN2, REN, PDK1, HDAC8, DPT, BCAN, SPOCK1, CASP3, PTK2, TGFBR2, IL20RA, BCAR3, AURKA, F3, FABP1, PDIA3, PGAM1, LRP1B, CSF1R, HTRA2, IL36B, NCAM1, SCGB2A1, COL23A1, ANGPTL3, IGFBP4, NRG4, ANXA1, CHEK2, RGMB, COL18A1, GFAP, NOTCH2, TSLP, PFDN5, TNFRSF11A, PRDX6, FGF8, CCL1, EIF4A3, DYRK3, CTSC, LY9, EREG, EPHA10, ACVR1B, HK1, SCARB2, TOP1, TNFRSF21, ESM1, HK2, IL9, MAPK1, DKK4, JAM2, EFNA3, HSPA1A, FGF20, RTN4R, SPARCL1, SIGLEC7, SMAD2, CTSH, MSTN, EPHA3, A2M, GREM1, EFNB1, ECM1, C9, YES1, TNC, SMAD3, PLXNB2, NGF, MAPK3, SELP, TNFSF14, NOG, MMP9, CLC, DPP7, GPC3, TNFRSF9, SEMA5A, TNFRSF10D, IBSP, TFF3, COMMD7, CNTN1, CD84, TFPI, IDUA, CD59, SCT, FCGR3B, METAP2, MMP16, ENG, CD33, TPI1, PCNA, MASP1, PDPK1, CDNF, IL18BP, CAMK1, SH2D1A, FAM107A, AFP, EIF4EBP2, LGALS9, EPHA5, FGF2, CCL16, BGLAP, VTN, LILRB1, PRDX1, ULBP2, GPC5, SEMA3E, H2BC21, DDR2, TNFRSF13B, TGFB1, IL33R, IFNGR1, MAP2K4, SCARF1, PAK5, CCL11, CLEC4M, RPS6KA5, APOE, CHL1, RGMA, IL6ST, CCN2, NRG1, PSMD7, AIP, DSG1, PRSS1, IL20, MICA, IL6R, AHSG, CAT, ARG1, MBD4, TPM1, MPO, JUN, CXCL6, DCN, SHH, ADAM12, FABP5, GSTP1, IL23R, CST2, PRSS3, CD200, PRKCZ, MATN3, EFNA4, CXCL13, NRXN3, SNAP25, FCER2, EFNA5, SPP1, MAPK8, ABL2, TKT, CD40LG, IL5RA, PDE9A, MAPT, EIF4H, MAPK9, EFNA2, GCG, CCL15, CTSA, ANGPT2, ENO2, MDK, SIGLEC9, DKKL1, SERPINF2, FN1, CD5L, TIMP1, C5, TNFRSF8, VSIR, LTBP4, PPY, CRTAM, HPX, ADGRG5, EGF, TYRO3, MAPK12, ESR1, GPI, ERBB2, IL1R1, SERPINC1, IL18RAP, FCN3, COLEC12, FGF1, ANP32B, DLL1, MPL, ARID3A, LEP, PLAU, RELT, NCR3, ENPP7, CDH15, CD300C, SEMA6B, FGR, PLA2G5, GZMB, CPE, CAMKK1, NUDCD3, IL3RA, DLL4, BGN, ACP5, GPD1, CXCL1, LBP, KLK6, FYN, CHRDL1, STAT1, ADGRE2, CFHR5, IL16, ICAM3, MRC2, DDR1, CDH3, IL22RA1, HAPLN1, ACP1, EPHB4, ECE1, NTF3, STAT6, CSF1, THBS2, GPNMB, ACE2, S100A7, MMP14, FUT3, GFRA2, SKP1, GZMH, LIN7B, TGFBI, IL1RN, CD109, MST1, ICAM1, PEX5, MST1R, RSPO3, FGF12, EDAR, NTN4, IGFBP3, UNC5D, LCORL, PPIE, CSF2, DSC3, FAM107B, LGALS3, CASP10, F2, VEGFD, NCR1, SHC1, CA6
